Source: Rummagene, which extracts columns of genes from supplementary tables. Genes are given as human symbols even where the study used another organism, and not in the table's order.

Genes (12): APOF, BTN3A2, DDR1, HLA-E, ICAM3, IFNGR2, IFNLR1, IL12B, LTA, MOG, TDRKH, TRIM40
Column: biomedicines-13-01380.nxml-Table_1-Protein; biomedicines-13-01380.nxml-Table_2-Unnamed_0

Paper: PMC12190617
